Source: Rummagene, which extracts columns of genes from supplementary tables. Genes are given as human symbols even where the study used another organism, and not in the table's order.

Genes (9): CSF3R, FLT3, HSPA4, IL18RAP, LIMS1, MAPT, NFYC, PTGER4, TNFRSF4
Column: fmolb-08-602227.nxml--Gene
Caption: + (0.04982 × expression value of NFYC) + (0.08851 × expression value of PTGER4) (**Table 1**)  Multivariate COX for OS of nine IRGs in HCCLIMS1CSF3RFLT3MAPTTNFRSF4HSPA4IL18RAPNFYCPTGER4

Paper: PMC8017194
